Paper: PMC6956710 (part 4 of 6)
Gene lists read by software from the paper's tables and supplementary files (Rummagene). Names were converted to human gene symbols, whatever the organism studied; row order is not kept.

Column: NIHMS1547123-supplement-Table_S1.xlsx-HMGA1hi_v_Normal_Hyper-symbols
Caption: of DNA methylation data (Figure 1A) of the most variable 1% of CpG sites (**Table S1**)
Genes (1771): ABCA2, ABCA4, ABCA9, ABCC1, ABCC2, ABCC4, ABCG1, ABHD2, ABI3BP, ABLIM1, ABLIM2, ABR, ACACB, ACAD11, ACER2, ACKR2, ACKR4, ACOT9, ACP5, ACSM1, ACSM3, ACTC1, ACTL8, ACVR1, ACVRL1, ACYP2, ADAM12, ADAMTS6, ADAMTSL1, ADAMTSL3, ADAP1, ADCY5, ADD3, ADGRA3, ADGRD1, ADGRF1, ADGRG1, ADGRL1, ADGRL4, ADH1B, ADH1C, ADIRF, AFAP1, AFF1, AFG2A, AGAP1, AGO2, AGPAT2, AHNAK2, AK2, AK5, AK8, AKAP12, AKAP13, AKAP6, AKTIP, ALDH1A2, ALDH1A3, ALDH1L1, ALDOB, ALG13, ALOX5, ALPK1, ALPK3, ALPL, ALS2CL, ALX1, AMBRA1, AMOTL2, ANGPTL2, ANGPTL4, ANK1, ANK2, ANKMY2, ANKRD11, ANKRD13A, ANKRD33B, ANKRD46, ANKRD54, ANKRD55, ANKRD6, ANKS1B, ANO1, ANO6, ANP32B, ANTXR1, ANXA2R, AP1S1, AP2A2, AP4E1, APBA2, APBB1, APP, AQP1, ARF3, ARG1, ARHGAP10, ARHGAP15, ARHGAP17, ARHGAP18, ARHGAP19, ARHGAP22, ARHGAP24, ARHGAP26, ARHGAP35, ARHGDIB, ARHGEF10, ARHGEF10L, ARHGEF26, ARHGEF38, ARID1A, ARID1B, ARK2C, ARL15, ARL2, ARL6IP5, ARL8B, ARRB1, ARSG, ARTN, ASAP1, ASAP2, ASB2, ASCL1, ASIC4, ASS1, ATF6, ATF6B, ATG13, ATG7, ATP10A, ATP10D, ATP11A, ATP1B1, ATP2B2, ATP2C1, ATP6V0D1, ATP6V0D2, ATP6V1B2, ATP7A, ATP8A1, ATP8B4, ATP9A, ATP9B, ATXN1, AURKB, AVIL, B3GALNT1, B4GALNT1, B4GALNT3, BAIAP2, BANK1, BANP, BAZ2A, BCAN, BCAR3, BCL2L1, BCL2L12, BCL6, BCOR, BDNF, BEST3, BEX5, BFSP2, BHLHE41, BICC1, BICRAL, BLM, BMP4, BMP7, BMPR1A, BMPR1B, BNC1, BPI, BPIFB1, BRINP2, BST1, BST2, BTBD3, BTN3A2, BTNL9, C10orf105, C11orf21, C11orf96, C11orf97, C12orf60, C14orf39, C16orf95, C19orf38, C1QTNF1, C1QTNF2, C1S, C1orf198, C1orf94, C2CD4B, C2CD4D, C2orf68, C2orf76, C3, C3orf62, C4orf50, C6orf132, CA7, CACFD1, CACNA1A, CACNA1C, CACNA1H, CACNA2D3, CACNA2D4, CACNB2, CACNB4, CACNG6, CACNG8, CALCRL, CALHM3, CALM1, CALM2, CAMTA1, CAPN11, CARD14, CARHSP1, CARNS1, CASTOR1, CASZ1, CAVIN2, CBFA2T3, CCDC102A, CCDC120, CCDC141, CCDC157, CCDC160, CCDC192, CCDC28B, CCDC33, CCDC85C, CCKAR, CCL2, CCL24, CCNY, CCR7, CD180, CD244, CD6, CD7, CDA, CDC25B, CDCA7, CDCP1, CDCP2, CDH13, CDH22, CDH23, CDH4, CDH6, CDH7, CDK13, CDK14, CDKAL1, CDYL, CDYL2, CECR2, CELF2, CELF4, CEMIP, CEMIP2, CENPP, CENPS, CENPS-CORT, CEP128, CEP170, CEP250, CEP41, CEP85, CERS2, CFAP20DC, CFAP65, CFAP74, CFB, CHCHD6, CHD5, CHD7, CHLSN, CHMP1A, CHN2, CHODL, CHPT1, CHRM3, CHST11, CHSY1, CIITA, CIMIP1, CITED1, CKAP4, CKB, CKM, CLASP1, CLDN2, CLDN4, CLEC16A, CLEC3B, CLMN, CLMP, CLPTM1L, CLSTN1, CLU, CLYBL, CMIP, CMKLR2, CMSS1, CMTM8, CNNM3, CNOT8, CNR2, CNST, CNTN4, CNTN5, CNTN6, COBLL1, COCH, COG6, COL11A2, COL14A1, COL16A1, COL18A1, COL21A1, COL22A1, COL23A1, COL24A1, COL4A1, COL5A1, COL6A5, COLEC11, COLEC12, COMP, COP1, COQ8A, CORO2B, CORO7, CORO7-PAM16, COX19, COXFA4L2, CPED1, CPVL, CRCP, CREB5, CREBBP, CRHBP, CRIM1, CRIP2, CRTC1, CSDC2, CSF2, CSGALNACT1, CSK, CSNK1A1L, CSRNP3, CTBP1, CTBP2, CTDSPL, CTIF, CTNND2, CXXC5, CYB5R3, CYBA, CYFIP2, CYP27C1, CYP2F1, CYP51A1, CYS1, CYSTM1, CYTH1, DAAM1, DAAM2, DAB2IP, DAPK1, DBH, DBNL, DCHS2, DCLK2, DCTN1, DDIAS, DDX10, DENND3, DENND5B, DGKH, DGKZ, DHODH, DHRS3, DHRS7C, DIP2B, DIP2C, DIS3L, DIS3L2, DIXDC1, DLC1, DLEC1, DLG2, DLST, DLX1, DMGDH, DMRT3, DMTN, DNAAF5, DNAH3, DNAI2, DNAJB13, DNAJC1, DNAJC5B, DNAL4, DNER, DNM1, DOC2A, DOCK10, DOCK5, DOCK9, DOK1, DOK3, DOK4, DOK6, DOP1B, DPF3, DPP6, DPYSL2, DPYSL3, DRAM1, DRC2, DRG2, DTL, DUSP7, DYNLT5, DYSF, DZIP1, E2F2, EARS2, EBF1, ECE1, ECHDC2, EDEM1, EDEM2, EEF2K, EEFSEC, EFCAB11, EFHD2, EFNB2, EGFL8, EGFLAM, EGFR, EGLN1, EGLN3, EIF2B5, EIF4E1B, ELAPOR1, ELAVL4, ELF1, ELFN2, ELL, ELN, ELOVL2, EMP2, ENC1, ENPP6, ENTPD4, EOMES, EPAS1, EPB41L2, EPB41L3, EPCIP, EPHA10, EPHA3, EPHB3, EPHB6, EPN2, EPS8L1, EPSTI1, EPX, ERAP1, ERBIN, ERC2, ERG, ERICH1, ERICH3, ESM1, ESPN, ESR2, ESRP2, ETS1, EVX1, EVX2, EXD2, EXOC6B, EXOSC7, EXT1, EXTL3, F2RL1, FAM107A, FAM107B, FAM114A2, FAM124A, FAM149A, FAM167B, FAM168A, FAM169A, FAM180B, FAM20B, FAM20C, FAM241A, FAM3D, FAM53B, FAM78B, FAM89A, FAR2, FARP1, FARS2, FASTK, FBH1, FBRSL1, FBXL13, FBXL16, FBXL8, FBXO2, FBXO44, FCGRT, FGD3, FGF1, FGF10, FGF5, FGF8, FGFR1, FGFR4, FGL1, FHAD1, FHIP1A, FHL2, FHOD3, FIGN, FILIP1, FILIP1L, FIP1L1, FLT1, FLVCR2, FMN1, FMN2, FMNL3, FMO2, FNBP1, FNBP1L, FNDC1, FNDC3A, FOLR1, FOSL1, FOXF2, FOXN3, FOXN4, FOXO3, FOXP1, FPR2, FRMD4A, FRMD4B, FRMD6, FSTL4, FTO, FYCO1, FYN, FYTTD1, GAB1, GABBR2, GABRB3, GADL1, GAL3ST2, GALNT1, GALNT16, GALNT9, GALNTL5, GALP, GAPT, GAS2, GCNT2, GCSAML, GDF1, GDPD4, GDPD5, GFI1, GFOD1, GFPT2, GFRA1, GFRA2, GGN, GHRH, GINS2, GINS3, GIPC1, GIPC2, GJB1, GJB2, GLDN, GLI2, GLRA3, GLRX, GM2A, GMDS, GNA14, GNAI1, GNAO1, GNAS, GNAT1, GNB1, GNG2, GNG4, GOLGA4, GOSR2, GPC5, GPC6, GPHA2, GPLD1, GPR146, GPR17, GPR176, GPRC5C, GPRIN1, GPSM1, GPX3, GPX5, GRAMD2B, GRAMD4, GRHL2, GRHL3, GRIA1, GRID1, GRIN2A, GRK5, GRM4, GRM7, GSTM4, GSX2, GTF2H1, GTF2IRD1, GUCA1A, GUCY2D, GUK1, GULP1, H2BC12, H6PD, HACL2, HDAC4, HECW1, HERC2, HES2, HHEX, HHIP, HIBADH, HIBCH, HIGD1B, HIP1, HIPK2, HIVEP2, HIVEP3, HJV, HK3, HLF, HMCN1, HMG20A, HMGB3, HMX2, HNF1A, HNRNPM, HOXA3, HOXA5, HOXA6, HOXA7, HOXB3, HOXB4, HOXB5, HOXB6, HOXC10, HOXC5, HOXC6, HOXC9, HOXD1, HPCAL1, HPSE2, HPX, HRH1, HRK, HS2ST1, HSDL1, HSF4, HTATIP2, HTR1D, HTR3E, HTR5A, HTR6, HTRA3, HUS1, HUWE1, HVCN1, HYAL1, ICAM2, ICAM4, ID3, IDH2, IDI2, IDUA, IFFO2, IFNLR1, IFRD1, IFT140, IFT56, IFTAP, IGDCC4, IGF1R, IGF2BP2, IGFBP3, IGFBP6, IGFBP7, IGFBPL1, IKZF3, IL12RB2, IL17D, IL17RE, IL18, IL21, IL24, IL34, IL40, INHBA, INMT, INPP1, INPP4A, INPP5A, INPP5D, INSRR, IQCE, IQCF5, IQGAP2, IQSEC1, IQSEC3, IRAG1, ISL2, ITGA1, ITGA6, ITGA7, ITGB1, ITGB5, ITGB6, ITGBL1, ITIH1, ITIH3, ITIH5, ITM2A, ITPK1, ITPR1, JAKMIP1, JAKMIP2, JARID2, JAZF1, JCAD, JUP, KALRN, KANK1, KAZALD1, KAZN, KCNA3, KCNB1, KCNC1, KCND3, KCNH2, KCNIP1, KCNN1, KCNN2, KCNT2, KCNV1, KDM2B, KIAA1217, KIAA1549, KIF21B, KIF23, KIF5C, KIRREL3, KITLG, KIZ, KLF11, KLF12, KLF13, KLF15, KLHDC7A, KLHL14, KLHL22, KLHL23, KLHL25, KLHL26, KLHL29, KLHL31, KLK12, KNDC1, KRABD1, KRT86, KRTAP3-3, KTI12, L1CAM, L3MBTL3, LAD1, LAMA2, LAMC2, LAMP3, LARGE1, LARGE2, LATS1, LCN2, LCN8, LCNL1, LDAH, LDB2, LDB3, LDHAL6A, LDHD, LDLRAD4, LEMD2, LETM2, LFNG, LGR4, LGR6, LHFPL2, LHX5, LHX6, LHX8, LIMA1, LIMCH1, LIMD1, LIMK2, LIMS2, LIPA, LIPC, LKAAEAR1, LLGL2, LMO7, LOXL1, LOXL3, LOXL4, LPAR5, LPO, LRAT, LRBA, LRFN2, LRFN4, LRMDA, LRP2, LRP5, LRRC1, LRRC17, LRRC18, LRRC32, LRRC71, LRRD1, LRRFIP2, LRTM1, LSAMP, LSP1, LTBR, LTK, LY86, LYN, LYRM1, LYRM2, LYVE1, MACROD1, MAD1L1, MAD2L2, MAF, MAGI1, MAGI2, MAGI3, MALL, MAML2, MAP1A, MAP1LC3B2, MAP1LC3C, MAP2K5, MAP4K1, MAP4K4, MAP7, MAPK10, MAPK14, MAPK3, MAPKAP1, MAPRE2, MARK2, MARVELD1, MAST2, MAST4, MATN2, MATN4, MAX, MB, MBNL2, MBP, MCU, ME3, MEAK7, MECOM, MED24, MEGF11, MEOX1, MEST, METAP1D, METTL16, METTL25, METTL8, MGLL, MGRN1, MICAL1, MINDY4, MIP, MITF, MKS1, MLC1, MMP16, MMP20, MMP26, MMRN2, MN1, MNMIP1, MOB2, MOB3B, MOG, MOSMO, MPDZ, MPPED1, MPZL2, MRGPRE, MRPL33, MRPL57, MRPS17, MSI2, MSLN, MSRA, MSX1, MTA3, MTHFD2L, MTMR3, MTPN, MTSS1, MTUS1, MTUS2, MUC5B, MVB12A, MVB12B, MYBPHL, MYCT1, MYH10, MYH7, MYLK, MYLK3, MYO10, MYO3B, MYO5C, MYO7A, MYOM2, MYOZ2, MYT1, MYT1L, N4BP1, NAE1, NAP1L4, NAV1, NAV2, NCAM2, NCCRP1, NCK1, NCK2, NCOA5, NDEL1, NDRG1, NDRG4, NDST1, NDUFB9, NECAP1, NECTIN1, NEDD4, NEDD9, NELFE, NETO1, NEURL1B, NFAM1, NFE2L3, NFIA, NFIB, NFIX, NFKB1, NFX1, NGEF, NHERF2, NIBAN1, NID1, NIPSNAP2, NKIRAS1, NKX2-5, NLK, NMD3, NMNAT2, NOD1, NOD2, NOS1AP, NOSTRIN, NOTCH1, NOX4, NOX5, NPAS2, NPAS4, NPHP3, NPLOC4, NPPA, NPR3, NPTXR, NPY1R, NR1D2, NR2E1, NR3C1, NR3C2, NR4A2, NR4A3, NR5A2, NRARP, NREP, NRXN2, NSD2, NSMCE4A, NT5DC3, NTN1, NTN4, NTNG1, NTNG2, NTRK1, NTRK2, NTRK3, NUAK1, NUDCD1, NUP43, NWD2, NXF1, NXN, NXPH1, NYNRIN, OAF, OBSCN, OLFM3, OLFML2B, OPA3, OPRL1, OR2C3, OR6V1, OSBPL10, OSBPL6, OSMR, OSTM1, OTOP2, OTOP3, OTX1, OXCT1, P2RX3, P4HA1, P4HA2, P4HA3, PACRG, PACS1, PACSIN2, PADI3, PAH, PALD1, PALLD, PALM2AKAP2, PALMD, PAN3, PAPPA, PAPSS1, PAQR5, PAQR6, PARD3B, PARP1, PARVG, PAX3, PAX5, PAX7, PAX8, PAX9, PBX3, PC, PCBP4, PCDH9, PCDHA1, PCDHA2, PCDHA3, PCDHA4, PCDHB15, PCDHB2, PCDHGA1, PCDHGA10, PCDHGA2, PCDHGA3, PCDHGA4, PCDHGA5, PCDHGA6, PCDHGA7, PCDHGA8, PCDHGA9, PCDHGB1, PCDHGB2, PCDHGB3, PCDHGB4, PCDHGB6, PCDHGB7, PCLO, PCSK6, PDE11A, PDE1A, PDE2A, PDE4B, PDE4D, PDE6B, PDE6G, PDGFRL, PDILT, PDLIM1, PDX1, PDZD2, PDZK1IP1, PDZRN3, PEAK1, PEAK3, PEAR1, PELO, PEMT, PER2, PEX11A, PEX14, PEX2, PFKP, PGAM2, PGGT1B, PHC2, PHETA1, PHF1, PHF11, PHF21A, PHLDB2, PHOX2A, PIEZO1, PIH1D1, PIK3C2B, PILRB, PIP4K2A, PIPOX, PIR, PITPNB, PITPNC1, PITPNM2, PITPNM3, PITX1, PITX2, PKD1L1, PKHD1, PLA2G2C, PLA2G3, PLA2G6, PLAGL1, PLAU, PLCB1, PLCE1, PLCXD2, PLEC, PLEKHA6, PLEKHG3, PLEKHG7, PLEKHH1, PLET1, PLIN1, PLPP3, PLXDC1, PLXDC2, PLXNA2, PLXNA4, PLXNC1, PNKD, PNOC, PNRC2, POC1B, PODN, POLA1, POLD3, POLR1A, POU2AF1, PPARGC1A, PPARGC1B, PPFIA4, PPFIBP2, PPIE, PPM1H, PPM1L, PPM1N, PPP1CA, PPP1R1C, PPP1R37, PPP2R2C, PRAC1, PRAC2, PRAME, PRCP, PRDM13, PRDM16, PREX2, PRICKLE1, PRICKLE2, PRIMA1, PRKAG2, PRKCA, PRKCB, PRKCE, PRKCH, PRKG1, PROK2, PROM1, PROSER2, PROX1, PRPH, PRR5L, PRRX2, PRSS54, PRTFDC1, PRTN3, PRUNE2, PSD3, PSEN2, PSKH2, PTGDS, PTGR3, PTGS2, PTPN22, PTPRE, PTPRG, PTPRJ, PTPRM, PTPRN2, PTPRR, PTS, PXDC1, PXN, PYCARD, PYGM, RAB11FIP1, RAB19, RAB27A, RAB30, RAB38, RAB3IP, RAB8B, RAD51B, RALGAPB, RALGPS1, RANBP17, RANBP3, RAP1GAP2, RAPGEF1, RAPGEF2, RAPGEF4, RARA, RASA3, RASGRP3, RASL12, RASSF9, RBFOX2, RBFOX3, RBKS, RBMS3, RBMXL2, RBPJ, RBPJL, RBPMS, RCAN1, RECK, REEP1, RELL1, RERE, REV1, RFX2, RFX4, RFX8, RGL1, RGMA, RGS12, RHBDL1, RHCG, RHOBTB1, RHOBTB3, RIMS4, RIN2, RIPOR2, RIPPLY1, RMDN3, RNASEH2B, RNASET2, RND1, RNF122, RNF125, RNF144B, RNF150, RNF212, RNF220, ROBO1, RORA, RPS6KA2, RPS6KL1, RPTOR, RRAGD, RSPH6A, RTBDN, RTN2, RUBCN, RUNX1, RUNX1T1, RUNX2, RUNX3, RXFP4, RYR3, S100A5, S1PR1, SATB2, SBK3, SBNO2, SCGB1A1, SCGB1D1, SCHIP1, SCNN1A, SCNN1B, SCP2, SCUBE2, SCUBE3, SDCBP2, SDK1, SEC14L1, SEC14L3, SEC24D, SEC61A2, SEL1L2, SEL1L3, SEMA3B, SERINC5, SERP2, SERPINA2, SERPINA5, SERPINB1, SERPING1, SETBP1, SETDB2, SGCG, SGMS2, SH2D2A, SH3BP1, SH3BP5, SH3D19, SH3PXD2A, SH3RF1, SH3RF3, SH3TC2, SHANK1, SHH, SHISA7, SHOC1, SHROOM3, SIAH1, SIDT1, SIL1, SIM1, SIN3B, SINHCAF, SIRAL2, SIX3, SIX6, SKA3, SKAP1, SKI, SKOR1, SLA2, SLC12A5, SLC12A7, SLC12A8, SLC1A4, SLC1A6, SLC22A23, SLC24A3, SLC25A29, SLC25A48, SLC26A1, SLC27A5, SLC27A6, SLC29A1, SLC2A9, SLC30A8, SLC35A3, SLC35F3, SLC37A3, SLC38A10, SLC38A4, SLC39A8, SLC41A3, SLC45A4, SLC49A3, SLC4A10, SLC4A4, SLC4A8, SLC51B, SLC5A2, SLC6A11, SLC6A20, SLC6A9, SLC7A1, SLC7A11, SLC7A9, SLC8A1, SLC9A3, SLC9A6, SLC9A9, SLIT1, SLIT2, SLIT3, SLN, SLX9, SMAD2, SMAD3, SMAD7, SMARCA2, SMC5, SMG6, SMIM2, SMIM35, SMOC2, SMU1, SMURF1, SMYD3, SNAP23, SND1, SNRNP35, SNX15, SNX29, SOBP, SORBS1, SORBS2, SORCS2, SORL1, SOWAHB, SOX7, SP100, SP2, SP6, SPAAR, SPAG17, SPATA33, SPATS2L, SPECC1, SPEG, SPESP1, SPIDR, SPINT2, SPIRE2, SPMAP2, SPMIP2, SPMIP8, SPN, SPOCK2, SPOCK3, SPOP, SPRED3, SPRING1, SPRYD4, SPTA1, SPTBN1, SPTLC3, SQOR, SRARP, SRGAP3, SRMS, SRPK1, SSBP3, SSC4D, SSPN, SSTR5, ST3GAL4, ST6GAL1, ST6GALNAC2, ST6GALNAC3, ST8SIA1, STAB2, STARD13, STARD8, STAT1, STAT5B, STING1, STK24, STK32A, STK33, STK39, STON1-GTF2A1L, STRADB, STRN4, STUM, STX1B, STX7, STX8, SUFU, SULT1C4, SUMF1, SUN2, SV2B, SVEP1, SVIL, SWAP70, SYCN, SYCP2L, SYMPK, SYN2, SYN3, SYNJ2, SYNPO, SYNPO2, SYT3, SYTL1, SZRD1, TAAR6, TACC2, TAL1, TAMALIN, TANC1, TANC2, TAPBP, TAS2R8, TBC1D14, TBC1D22A, TBC1D5, TBCD, TBR1, TBX5, TBXAS1, TBXT, TCF20, TCF4, TCF7L1, TCF7L2, TCIRG1, TCL1B, TCP11L2, TDRD10, TEAD1, TECPR2, TECTA, TEK, TEKT4, TESPA1, TET2, TEX12, TEX26, TFAP2C, TFAP2D, TFE3, TFEB, TFR2, TG, TGFBR2, TGIF2, TGIF2-RAB5IF, THSD4, THSD7A, TIAM1, TIAM2, TIMP4, TINAGL1, TIPE3, TJP1, TLE3, TLN2, TLR4, TLX1, TM4SF1, TM4SF4, TMC1, TMCO4, TMEM106C, TMEM108, TMEM131, TMEM132C, TMEM139, TMEM14B, TMEM171, TMEM176A, TMEM176B, TMEM178B, TMEM181, TMEM196, TMEM201, TMEM204, TMEM212, TMEM221, TMEM222, TMEM244, TMEM51, TMEM53, TMEM63A, TMEM63C, TMEM65, TMEM87B, TMPRSS4, TMTC2, TNFRSF10C, TNFSF12, TNFSF12-TNFSF13, TNFSF15, TNIK, TNIP3, TNK2, TNNC2, TNNT2, TNNT3, TNPO1, TNR, TNS1, TNXB, TOM1L2, TOX2, TOX3, TPCN1, TPO, TPSG1, TRAK1, TRAK2, TRAP1, TRERF1, TRH, TRIL, TRIM2, TRIM24, TRIM26, TRIM29, TRIM63, TRIM65, TRIM67, TRIM7, TRIM72, TRPC5, TRPM3, TRPV4, TSEN54, TSHR, TSHZ2, TSKU, TSPAN13, TSPAN32, TSPAN9, TSPOAP1, TTC23, TTC28, TTC7A, TTC7B, TTI1, TTLL10, TTLL11, TULP4, TXNDC12, TXNDC5, TXNRD2, UACA, UBASH3B, UBE2E1, UBE2F, UBE2W, UBE3C, UBFD1, UBXN10, UCK2, UCKL1, UNK, UPB1, UPP2, UQCC1, USP30, USP35, USP36, USP39, USP4, USP42, USP44, USP50, USP6NL, UST, UTRN, VAV2, VEPH1, VPS13D, VPS33A, VPS35, VPS53, VRTN, VSIR, VSTM2L, VSX2, VWA5B2, VWA7, WASF3, WDR13, WDR81, WDTC1, WIPF1, WIZ, WNK4, WNT2, WNT2B, WNT3, WNT5A, WNT6, WNT9A, WWOX, WWP2, WWTR1, XKR6, XRCC4, XYLT1, YAP1, YARS2, YIPF5, YPEL2, YPEL5, ZAP70, ZBTB18, ZBTB20, ZBTB22, ZBTB24, ZBTB40, ZBTB46, ZC3H3, ZC3H8, ZDHHC22, ZEB1, ZFAT, ZFHX3, ZFYVE28, ZHX3, ZIC1, ZIC4, ZMAT4, ZMIZ1, ZNF185, ZNF217, ZNF219, ZNF22, ZNF263, ZNF3, ZNF362, ZNF423, ZNF474, ZNF521, ZNF536, ZNF573, ZNF608, ZNF609, ZNF638, ZNF683, ZNF710, ZNF783, ZNF860, ZNRF2, ZNRF3, ZP3, ZSWIM5, ZSWIM6, ZYG11B

Column: NIHMS1547123-supplement-Table_S1.xlsx-HMGA1hi_vs_Normal_Hypo-ensGene
Caption: of DNA methylation data (Figure 1A) of the most variable 1% of CpG sites (**Table S1**)
Genes (833): AAAS, ABCA2, ABCA7, ABCD1, ABI3, ABLIM1, ABLIM3, ABRA, ABTB3, ACE2, ACTA2, ACTG2, ADAM28, ADAMTS8, ADARB1, ADCYAP1R1, ADGRB1, ADGRE2, ADGRF5, ADGRG2, AFF2, AGO2, AHRR, AIF1L, AIFM1, AKAP19, ALDH1A2, ALG13, ALOX5, AMER1, AMOT, AMOTL1, AMPD2, ANAPC5, ANKLE2, ANKRD17, ANO2, ANO7, AP2A2, APBA2, APC, APEH, AR, ARAP1, ARF5, ARFGEF3, ARHGAP10, ARHGAP15, ARHGAP27, ARHGAP4, ARHGAP6, ARHGAP9, ARHGDIG, ARHGEF3, ARMCX3, ARMCX4, ARMH1, ARMH3, ARRDC4, ASCL2, ASIC2, ATF3, ATG101, ATG2B, ATP1B1, ATP7B, ATXN1, AZIN2, BAIAP2, BBS7, BCAP31, BCL11B, BCL3, BCOR, BCORL1, BDH2, BEX2, BGLAP, BGN, BLNK, BRCA1, BRI3, BRSK2, BTG1, BTNL9, C11orf68, C12orf43, C17orf107, C1QBP, C1QC, C1QTNF1, C1orf122, C1orf159, C1orf35, C3, CACNA1B, CACNA1E, CACNA1H, CADPS, CALD1, CAPZB, CBFA2T3, CBL, CCBE1, CCDC120, CCDC166, CCDC183, CCDC22, CCDC25, CCM2L, CCNA2, CCSER1, CCT4, CD163L1, CD36, CD53, CD84, CD99L2, CDC25C, CDCA4, CDCP1, CDH13, CDH23, CDH4, CDK15, CDK16, CDKL5, CELF5, CEP20, CETN2, CHCHD5, CHIC1, CHID1, CHM, CHRNE, CHST7, CHTF18, CLCN5, CLEC12A, CLHC1, CLIC6, CLK3, CMA1, CMTM7, CNKSR2, CNTN5, CNTROB, COA8, COBLL1, COG8, COL25A1, COL4A6, COLEC11, COLGALT1, COMMD7, COPS9, CORIN, CORO7, CORO7-PAM16, COX17, CPVL, CPXM2, CRAMP1, CRBN, CREBZF, CRIM1, CROCC2, CSDC2, CSMD1, CSMD2, CSMD3, CTNNA2, CTNNA3, CTNNBL1, CTTN, CTTNBP2, CUL1, CXCL9, CYP2E1, CYTIP, DACH2, DALRD3, DAP, DAPK1, DAPK3, DCAF8, DENND11, DES, DGKQ, DIAPH2, DISC1, DLG2, DLG3, DLX5, DMD, DMKN, DNAAF6, DNAH5, DNAH6, DNAJC6, DNASE1L1, DOCK2, DOK5, DPEP2, DPP10, DRAP1, DRICH1, DUS2, DUSP5, DYNC1I1, DYNLT3, DYRK2, DYRK4, E2F6, EDA, EDA2R, EFNB1, EHBP1, EIF2B5, EIF3K, EIPR1, ELAPOR2, ELF2, EMP3, ENO1, ENOX2, ENTPD2, EOLA2, EPB41L4B, EPHA3, EPHB2, EPN2, ERC2, ERI1, EVA1B, EVA1C, EXTL3, FAM107A, FAM174B, FAM199X, FAM234A, FAM241B, FAM3A, FAM53C, FAM81A, FAM9B, FARP2, FASTKD5, FAT3, FBN2, FBXL18, FBXL8, FBXO32, FCER1A, FGD5, FGFR2, FIRRM, FKBP5, FLNA, FOXF1, FOXO1, FRMD4A, FSCN3, FSD1, GABRA5, GABRB1, GABRB3, GALNT13, GALNT9, GAPDH, GAREM1, GAS2, GATB, GBF1, GCC1, GDNF, GFRA2, GHDC, GIMAP5, GLA, GLB1L2, GMNC, GNA15, GNAO1, GNL3L, GOPC, GPC3, GPD2, GPHN, GPM6A, GPR161, GPR176, GPR21, GRIA3, GRIK2, GRIK3, GRK6, GRM8, GRN, GSPT2, GTF2A1, GTF2H1, HAPLN1, HAUS7, HCFC1, HDX, HID1, HIPK2, HMGB3, HMGN5, HNRNPH2, HOXC5, HOXC6, HOXD11, HPRT1, HPS5, HS3ST3B1, HSD17B10, HSD17B3, HSF1, HSF4, HSPB3, HTATSF1, HTR7, HUNK, HUS1, IDH3G, IFFO1, IFIH1, IGBP1, IGF2, IGSF21, IKZF1, IL16, IL2RB, INPP5A, INPP5F, INS-IGF2, INSYN2B, IRAK2, IRF8, IRS1, IRS4, ISLR2, ITGA5, IZUMO4, JADE3, JAML, JMJD8, JPH2, JPH3, KANK2, KCNAB1, KCNG1, KCNIP1, KCNK17, KCNMB1, KCNQ1, KCNT2, KDM2A, KIF1A, KIF26A, KIF5C, KIFAP3, KLC1, KLF7, KLHL15, KLHL40, KLK5, KNSTRN, KRABD1, KYAT1, L1CAM, LAMC3, LARS2, LDB3, LDOC1, LILRB1, LILRB5, LIMCH1, LIMS2, LIPC, LMTK2, LONRF2, LPCAT1, LPIN1, LRCH2, LRMDA, LRP1, LRP12, LRP1B, LRRC46, LRRC4C, LRRC8A, LRRTM3, LTF, LYPLA2, MAD1L1, MAG, MAGED1, MAGEH1, MAGEL2, MAP4K1, MAP4K5, MAP6, MAP7D3, MARS1, MASP1, MBP, MBTPS2, MCC, MCF2L, MCTP2, MCTS1, MDGA2, MECOM, MEGF6, MEIS1, METTL16, MGAT2, MGRN1, MIA3, MICAL2, MID1, MIGA2, MKRN3, MNMIP1, MOB3A, MORC4, MPDU1, MPP2, MRC2, MRPL10, MRPL11, MRPL42, MSC, MSI2, MSLN, MSN, MTA1, MTM1, MTMR1, MTMR3, MYG1, MYH14, MYLK3, MYO15A, MYO18B, MYO5B, MYOCD, NAA10, NAPSA, NAV2, NAV3, NCKAP5, NCS1, NDN, NDOR1, NDP, NDST3, NDUFAF3, NELL2, NEXMIF, NHEJ1, NHSL2, NID2, NIP7, NIPAL3, NKAP, NKIRAS2, NKX3-2, NLGN4X, NLRP1, NLRX1, NOS1, NPR2, NR1H2, NRXN1, NRXN2, NRXN3, NSDHL, NTM, NUCB2, NUDT17, NUP43, NUP62CL, NXT2, NYAP1, OARD1, OCRL, OGFOD3, OLFM1, OPCML, OPHN1, OSBPL3, P4HA3, PA2G4, PABIR3, PACSIN3, PAK3, PAPOLB, PARP11, PBDC1, PBOV1, PCDH19, PCDHA1, PCDHA2, PCDHA3, PCDHA4, PCDHB11, PCDHB4, PCDHB7, PCSK6, PCYOX1, PDCD1LG2, PDE2A, PDE4D, PDE9A, PDHA1, PDZD2, PDZD4, PEX10, PEX19, PFDN5, PFKFB4, PFKP, PFN3, PGRMC1, PHACTR1, PHACTR3, PHKA1, PHKA2, PIEZO1, PIGA, PIK3R5, PIP5K1C, PITHD1, PKD1L1, PLAT, PLCG2, PLD3, PLEKHO1, PLIN4, PLP2, PMF1, PMF1-BGLAP, PMFBP1, PNPLA8, POLA1, POLE, PON1, PON3, PORCN, POU2AF3, POU2F3, PPEF1, PPIL2, PPM1J, PPP1CA, PRDM16, PRDM6, PREX1, PRKCH, PRKCZ, PRPF40B, PRPS2, PSD, PSKH1, PSMB7, PSMD2, PSMF1, PTPRG, PTPRN2, PTPRR, PTPRS, PWWP2A, PWWP3B, PXMP4, R3HCC1, RAB11FIP2, RAB14, RAB27B, RAB40C, RABGAP1, RABIF, RAD51B, RADIL, RAP2C, RARS1, RBFOX1, RBM3, RBM33, RBM38, RBM41, RBMX2, RCAN1, REEP6, RENBP, RGN, RGS10, RGS11, RGS6, RHOC, RIMS2, RIMS4, RLIM, RNASE6, RND1, RNF157, RNF212, RNF43, RNF6, ROBO2, ROS1, RPF2, RPGR, RPH3AL, RPL10, RPL13A, RPL22, RPL3, RPL36A, RPL36A-HNRNPH2, RPL36AL, RPS27A, RPS6KA2, RPS6KA3, RPS6KA6, RTL5, RTL8A, RYR1, SAMD12, SAMSN1, SAT1, SATB1, SBK1, SCARA5, SCARB1, SCML2, SCOC, SCUBE1, SEC14L4, SELE, SELENOH, SEMA3D, SEMA3G, SEMA6D, SEPTIN6, SERPINB8, SEZ6L, SFXN2, SH2D1A, SH2D3C, SH3BGRL, SH3GL2, SH3GL3, SH3KBP1, SH3RF2, SHROOM2, SHROOM4, SIGLEC6, SINHCAF, SIVA1, SKAP2, SLAIN1, SLC10A3, SLC12A6, SLC12A9, SLC15A2, SLC16A2, SLC17A7, SLC23A3, SLC25A25, SLC25A34, SLC25A43, SLC27A6, SLC35B2, SLC35E1, SLC44A5, SLC4A4, SLC6A2, SLC6A6, SLC7A4, SLC8A3, SLC9A6, SLCO5A1, SLFN12L, SLIT2, SLITRK2, SLITRK4, SMARCA1, SMCO4, SMIM12, SMS, SMTN, SNCAIP, SND1, SNRNP35, SNRPN, SORL1, SP5, SPATA17, SPATA2, SPEG, SPIN2B, SPRING1, SPRN, SRP68, SRPX, SSR4, ST8SIA2, STAG2, STAMBPL1, STARD10, STAT4, STEEP1, STK26, STK32C, STMN2, STUB1, STXBP1, SUSD6, SYCE1, SYT17, SYT9, SYTL5, TAF1, TBC1D10C, TBC1D5, TBC1D8B, TBL1X, TBX2, TCEAL3, TCHP, TECPR1, TENM2, TENM4, TERF1, TES, TEX22, TFE3, TIMM23B, TIPE1, TM9SF4, TMEM115, TMEM132B, TMEM134, TMEM141, TMEM187, TMEM203, TMEM232, TMEM260, TMEM82, TMIE, TMLHE, TMOD3, TMSB15A, TNFRSF25, TNFRSF8, TNS1, TOMM40L, TONSL, TOP3B, TPD52L1, TPH2, TPM4, TRAF6, TRAPPC9, TREX2, TRHDE, TRIB2, TRIP6, TRMT2B, TRO, TRPS1, TSC22D3, TSPAN31, TSPAN6, TTC7B, TTC8, UBE2A, UBE4B, UBOX5, UCHL5, UFC1, UNC45A, UNC80, UNC93B1, UPF3B, UQCRB, USP11, USP19, USP2, USP31, VAT1L, VBP1, VCAN, VCF2, VPS28, VPS37B, WAS, WBP2NL, WDFY4, WDR13, WDR31, WFS1, WHAMM, WSCD1, WT1, WWP2, XKR4, YIPF6, YRDC, YY2, ZBTB26, ZBTB33, ZCCHC24, ZCCHC9, ZCWPW1, ZFHX3, ZFP91, ZKSCAN4, ZMYM3, ZNF142, ZNF212, ZNF407, ZNF449, ZNF565, ZNF707, ZNF75D, ZNRF1, ZSWIM9, ZXDB

Column: NIHMS1547123-supplement-Table_S1.xlsx-HMGA1hi_vs_Normal_Hypo-symbols
Caption: of DNA methylation data (Figure 1A) of the most variable 1% of CpG sites (**Table S1**)
Genes (1196): A1CF, AAAS, ABCA2, ABCA7, ABCD1, ABI3, ABLIM1, ABLIM3, ABRA, ABTB3, ACE2, ACTA2, ACTG2, ACTN3, ADAM28, ADAMTS8, ADARB1, ADARB2, ADCYAP1R1, ADGRB1, ADGRE2, ADGRF5, ADGRG2, ADTRP, AFF2, AGBL4, AGO2, AHRR, AIF1L, AIFM1, AKAP19, ALAS2, ALDH1A2, ALG13, ALLC, ALOX5, AMER1, AMOT, AMOTL1, AMPD2, ANAPC5, ANKFN1, ANKLE2, ANKRD17, ANO2, ANO7, ANXA10, AOC1, AP2A2, APBA2, APC, APCS, APEH, APOA5, APOC2, AR, ARAP1, ARF5, ARFGEF3, ARHGAP10, ARHGAP15, ARHGAP27, ARHGAP36, ARHGAP4, ARHGAP6, ARHGAP9, ARHGDIG, ARHGEF16, ARHGEF3, ARMCX3, ARMCX4, ARMH1, ARMH3, ARRDC4, ARX, ASB10, ASB4, ASCL2, ASIC2, ATF3, ATG101, ATG2B, ATP1B1, ATP4A, ATP7B, ATXN1, AZIN2, B3GNT3, B4GALNT2, BAIAP2, BBS7, BCAP31, BCL11B, BCL3, BCOR, BCORL1, BDH2, BEST2, BEST3, BEX2, BGLAP, BGN, BLK, BLNK, BOD1L2, BPIFA1, BPIFB1, BRCA1, BRI3, BRINP3, BRSK2, BTG1, BTNL2, BTNL9, C10orf90, C11orf68, C12orf42, C12orf43, C16orf82, C17orf107, C18orf63, C1QBP, C1QC, C1QTNF1, C1orf122, C1orf159, C1orf35, C1orf87, C3, C3orf49, CACNA1B, CACNA1E, CACNA1H, CACNA1I, CACNG3, CADPS, CALCR, CALD1, CALML6, CAPZB, CASR, CATSPER1, CBFA2T3, CBL, CCBE1, CCDC120, CCDC160, CCDC166, CCDC183, CCDC22, CCDC25, CCL1, CCM2L, CCNA2, CCSER1, CCT4, CD163L1, CD36, CD53, CD5L, CD84, CD99L2, CDC25C, CDCA4, CDCP1, CDH13, CDH22, CDH23, CDH4, CDHR1, CDK15, CDK16, CDKL5, CEACAM18, CEACAM4, CEACAM5, CELF5, CEP20, CERKL, CETN2, CFAP47, CFAP65, CFAP77, CHCHD5, CHGB, CHI3L2, CHIA, CHIC1, CHID1, CHIT1, CHM, CHN2, CHRM4, CHRNB4, CHRNE, CHST7, CHTF18, CLC, CLCN5, CLEC12A, CLHC1, CLIC6, CLK3, CLNK, CLVS1, CMA1, CMTM2, CMTM7, CNGA4, CNKSR2, CNMD, CNR2, CNTN2, CNTN5, CNTROB, COA8, COBLL1, COG8, COL20A1, COL25A1, COL4A6, COLEC11, COLGALT1, COMMD7, COPS9, CORIN, CORO7, CORO7-PAM16, COX17, COX6A2, CPLX2, CPN1, CPVL, CPXM2, CRAMP1, CRBN, CREBZF, CRIM1, CROCC2, CRYBB2, CSDC2, CSMD1, CSMD2, CSMD3, CTNNA2, CTNNA3, CTNNBL1, CTTN, CTTNBP2, CUL1, CUX2, CXCL9, CYP2C18, CYP2C9, CYP2E1, CYP4F2, CYTIP, DACH2, DALRD3, DAP, DAPK1, DAPK3, DCAF8, DCAF8L1, DCC, DCDC2C, DDC, DDX53, DEFA5, DEFB119, DENND11, DES, DGKQ, DIAPH2, DISC1, DLEU7, DLG2, DLG3, DLX5, DMD, DMKN, DMRTC2, DNAAF6, DNAH17, DNAH5, DNAH6, DNAJB13, DNAJC5B, DNAJC6, DNASE1L1, DNTT, DOCK2, DOK5, DPEP2, DPP10, DRAP1, DRICH1, DUS2, DUSP5, DUSP9, DXO, DYDC2, DYNAP, DYNC1I1, DYNLT3, DYRK2, DYRK4, E2F6, EDA, EDA2R, EFNB1, EHBP1, EHF, EIF2B5, EIF3K, EIPR1, ELAPOR2, ELF2, EMP3, ENO1, ENOX2, ENPP6, ENTHD1, ENTPD2, ENTREP2, EOLA2, EPB41L4B, EPHA10, EPHA3, EPHB2, EPN2, ERC2, ERI1, EVA1B, EVA1C, EVPLL, EXTL3, EYS, FABP6, FAM107A, FAM174B, FAM199X, FAM234A, FAM241B, FAM3A, FAM53C, FAM81A, FAM9B, FANCD2OS, FARP2, FASTKD5, FAT3, FBN2, FBXL18, FBXL8, FBXO32, FCAMR, FCER1A, FCRL1, FGA, FGD5, FGFR2, FIRRM, FKBP5, FLNA, FOXF1, FOXO1, FOXP3, FPR2, FREY1, FRMD4A, FRMPD4, FSCN3, FSD1, FSTL4, FUT6, G6PC1, GABBR1, GABRA5, GABRA6, GABRB1, GABRB3, GABRG3, GALNT13, GALNT9, GAPDH, GAREM1, GAS2, GATB, GBF1, GCC1, GCKR, GDNF, GFRA2, GFRAL, GGT6, GHDC, GIMAP5, GJB1, GLA, GLB1L2, GLYATL1, GMNC, GNA15, GNAO1, GNAT1, GNGT1, GNL3L, GOPC, GPC3, GPC5, GPD2, GPHN, GPM6A, GPR119, GPR158, GPR161, GPR176, GPR21, GPR26, GPR61, GPX5, GPX6, GRIA3, GRIK2, GRIK3, GRIN1, GRK6, GRM8, GRN, GSPT2, GTF2A1, GTF2H1, GTF2H4, GZMB, GZMH, HABP2, HAO2, HAPLN1, HAUS7, HCFC1, HDX, HEMGN, HEPACAM2, HHLA1, HID1, HIPK2, HMGB3, HMGN5, HNF4A, HNRNPH2, HOXC5, HOXC6, HOXD11, HPRT1, HPS5, HRG, HRK, HS3ST3B1, HS3ST4, HSD17B10, HSD17B3, HSF1, HSF4, HSPB3, HTATSF1, HTR7, HUNK, HUS1, IDH3G, IFFO1, IFIH1, IFNA8, IFNB1, IGBP1, IGF2, IGSF21, IKZF1, IL16, IL18RAP, IL1RAPL2, IL2RB, IL3, IL36G, IL36RN, INPP5A, INPP5F, INS-IGF2, INSL6, INSYN2B, IQCF3, IRAK2, IRF8, IRS1, IRS4, ISL1, ISLR2, ITGA5, ITIH1, ITIH6, IZUMO2, IZUMO4, JADE3, JAKMIP1, JAML, JMJD8, JPH2, JPH3, KANK2, KCNAB1, KCNG1, KCNIP1, KCNJ10, KCNK17, KCNK9, KCNMB1, KCNQ1, KCNT1, KCNT2, KCP, KDM2A, KIF1A, KIF26A, KIF5C, KIFAP3, KIRREL3, KLC1, KLC3, KLF7, KLHDC7A, KLHL1, KLHL15, KLHL40, KLK5, KNSTRN, KRABD1, KRTAP10-10, KRTAP11-1, KRTAP19-1, KRTAP21-1, KRTAP9-1, KRTDAP, KSR2, KYAT1, L1CAM, LAMC3, LARS2, LCE4A, LDB3, LDOC1, LELP1, LILRB1, LILRB5, LIMCH1, LIMS2, LINGO4, LIPC, LMTK2, LOC102723971, LONRF2, LPCAT1, LPIN1, LRCH2, LRIT2, LRMDA, LRP1, LRP12, LRP1B, LRRC3B, LRRC46, LRRC4C, LRRC8A, LRRTM3, LTF, LY6G6C, LYPD6B, LYPLA2, MAD1L1, MAG, MAGEB6, MAGED1, MAGEH1, MAGEL2, MAL2, MAP3K15, MAP4K1, MAP4K5, MAP6, MAP7D3, MARCO, MAS1L, MASP1, MAST1, MBP, MBTPS2, MCC, MCF2L, MCTP2, MCTS1, MDGA2, MECOM, MEGF6, MEI1, MEIOSIN, MEIS1, MESP2, METTL16, MGAT2, MGRN1, MIA3, MICAL2, MID1, MIGA2, MIP, MKRN3, MMEL1, MNMIP1, MOB3A, MORC4, MPDU1, MPIG6B, MPP2, MRC2, MROH5, MROH9, MRPL10, MRPL11, MRPL42, MS4A15, MS4A8, MSC, MSI2, MSLN, MSN, MTA1, MTM1, MTMR1, MTMR3, MYG1, MYH14, MYLK3, MYO15A, MYO18B, MYO5B, MYO7B, MYOCD, MYT1L, NAA10, NAPSA, NAV2, NAV3, NCAN, NCKAP5, NCR1, NCS1, NDN, NDOR1, NDP, NDST3, NDUFAF3, NELL1, NELL2, NEUROD6, NEXMIF, NHEJ1, NHSL2, NID2, NIP7, NIPAL3, NKAP, NKIRAS2, NKX3-2, NLGN4X, NLRP1, NLRP11, NLRP12, NLRP4, NLRP8, NLRX1, NMUR2, NOS1, NOTCH4, NPR2, NR1H2, NRXN1, NRXN2, NRXN3, NSDHL, NSG2, NTM, NUCB2, NUDT17, NUP43, NUP62CL, NXF3, NXT2, NYAP1, NYAP2, OARD1, OCA2, OCRL, OGFOD3, OLAH, OLFM1, OLFM4, OPALIN, OPCML, OPHN1, OPRM1, OR10H5, OR10J1, OR10J5, OR10W1, OR11A1, OR12D3, OR14J1, OR1E2, OR1F1, OR1G1, OR1J4, OR2G6, OR2J2, OR2M5, OR2W1, OR2Y1, OR4E2, OR4S2, OR4X1, OR5AS1, OR5B12, OR5H6, OR5I1, OR5V1, OR5W2, OR6B2, OR6C74, OR7D4, OR8B12, OR8D4, OR8H1, OR8K5, OR9Q1, OSBPL3, OTOG, OTOS, P4HA3, PA2G4, PABIR3, PABPC3, PACSIN3, PAK3, PANX3, PAPOLB, PARP11, PAX3, PBDC1, PBOV1, PCDH19, PCDH8, PCDHA1, PCDHA2, PCDHA3, PCDHA4, PCDHB11, PCDHB4, PCDHB7, PCSK2, PCSK6, PCYOX1, PDCD1LG2, PDE2A, PDE4D, PDE6G, PDE9A, PDHA1, PDZD2, PDZD4, PEX10, PEX19, PEX5L, PFDN5, PFDN6, PFKFB4, PFKP, PFN3, PGRMC1, PHACTR1, PHACTR3, PHKA1, PHKA2, PIEZO1, PIGA, PIK3R5, PIP5K1C, PITHD1, PKD1L1, PKHD1, PLA2G2A, PLA2G2E, PLAT, PLCG2, PLD3, PLEKHO1, PLIN4, PLP2, PMF1, PMF1-BGLAP, PMFBP1, PNPLA8, POLA1, POLE, POM121L12, PON1, PON3, PORCN, POU2AF3, POU2F3, POU5F1, PPEF1, PPIL2, PPM1J, PPP1CA, PRDM16, PRDM6, PREX1, PRKCH, PRKCZ, PRMT8, PRPF40B, PRPS2, PRSS22, PSD, PSKH1, PSMB7, PSMD2, PSMF1, PTPRG, PTPRN2, PTPRR, PTPRS, PTPRT, PWWP2A, PWWP3B, PXMP4, R3HCC1, RAB11FIP2, RAB14, RAB27B, RAB40C, RABIF, RAD51B, RADIL, RAP2C, RARS1, RBFOX1, RBM3, RBM33, RBM38, RBM41, RBMX2, RCAN1, REEP6, REG1B, REG3A, REG4, RENBP, RETNLB, RGN, RGR, RGS10, RGS11, RGS6, RHBG, RHCE, RHCG, RHOC, RIMS2, RIMS4, RIT2, RLIM, RNASE2, RNASE3, RNASE6, RNASE9, RND1, RNF128, RNF157, RNF212, RNF43, RNF6, ROBO2, RORC, ROS1, RPF2, RPGR, RPH3A, RPH3AL, RPL10, RPL13A, RPL22, RPL3, RPL36A, RPL36AL, RPS27A, RPS6KA2, RPS6KA3, RPS6KA6, RTBDN, RTL5, RTL8A, RXRB, RYR1, S100Z, SAMD12, SAMSN1, SAT1, SATB1, SATL1, SAXO5, SBK1, SBK3, SCAND3, SCARA5, SCARB1, SCEL, SCGB1D2, SCML2, SCN1A, SCOC, SCUBE1, SEC14L4, SEC14L5, SELE, SELENOH, SEMA3D, SEMA3G, SEMA6D, SEMG1, SERPINB8, SEZ6L, SFXN2, SH2D1A, SH2D3C, SH3BGRL, SH3GL2, SH3GL3, SH3KBP1, SH3RF2, SHANK2, SHISA7, SHISA9, SHROOM2, SHROOM4, SIGLEC12, SIGLEC5, SIGLEC6, SINHCAF, SIVA1, SKAP2, SKIC2, SLAIN1, SLC10A3, SLC12A1, SLC12A5, SLC12A6, SLC12A9, SLC15A2, SLC16A2, SLC17A6, SLC17A7, SLC18A1, SLC22A31, SLC23A3, SLC25A2, SLC25A25, SLC25A34, SLC25A43, SLC26A9, SLC27A6, SLC35B2, SLC35E1, SLC39A7, SLC44A5, SLC4A10, SLC4A4, SLC6A2, SLC6A3, SLC6A6, SLC7A4, SLC8A3, SLC9A2, SLC9A4, SLC9A6, SLCO5A1, SLFN12L, SLIT2, SLITRK2, SLITRK4, SMARCA1, SMCO4, SMIM10L2A, SMIM10L2B, SMIM12, SMS, SMTN, SNCAIP, SND1, SNRNP35, SNRPN, SORL1, SOX2, SOX3, SP5, SPATA17, SPATA2, SPATS1, SPDYE4, SPEG, SPHKAP, SPIN2B, SPMIP7, SPRING1, SPRN, SPRR2D, SPRR2G, SPRR4, SRP68, SRPX, SRRM4, SSR4, ST18, ST8SIA2, ST8SIA3, STAG2, STAMBPL1, STARD10, STAT4, STEEP1, STK26, STK32C, STMN2, STUB1, STXBP1, SUSD6, SYCE1, SYNPR, SYT14, SYT17, SYT8, SYT9, SYTL5, TAF1, TAP2, TBC1D10C, TBC1D21, TBC1D5, TBC1D8B, TBL1X, TBPL2, TBR1, TBX2, TCEAL3, TCERG1L, TCHP, TCL1B, TECPR1, TENM2, TENM4, TERF1, TES, TEX22, TFE3, TGM6, TIMM23B, TIPE1, TM9SF4, TMEM115, TMEM132B, TMEM132D, TMEM134, TMEM141, TMEM187, TMEM203, TMEM232, TMEM247, TMEM260, TMEM63C, TMEM82, TMIE, TMLHE, TMOD3, TMPRSS13, TMPRSS3, TMSB15A, TNFRSF25, TNFRSF8, TNS1, TOMM40L, TONSL, TOP3B, TPD52L1, TPH2, TPM4, TRAF6, TRAPPC9, TREX2, TRHDE, TRIB2, TRIM40, TRIM49D2, TRIM51, TRIP6, TRMT2B, TRO, TRPC7, TRPM1, TRPS1, TSC22D3, TSLP, TSPAN1, TSPAN31, TSPAN6, TSPEAR, TTC7B, TTC8, TTLL10, UBASH3A, UBE2A, UBE4B, UBOX5, UCHL5, UCN3, UFC1, UGT3A2, UMODL1, UNC45A, UNC80, UNC93B1, UPF3B, UQCRB, USH2A, USP11, USP19, USP2, USP31, VARS2, VAT1L, VBP1, VCAN, VCF2, VPS28, VPS37B, VSTM2A, VSTM2B, WAS, WBP2NL, WDR13, WDR31, WDR46, WFDC9, WFS1, WHAMM, WHR1, WNT3A, WSCD1, WT1, WWP2, XAGE3, XIRP1, XKR4, YIPF6, YRDC, YY2, ZBTB26, ZBTB33, ZCCHC24, ZCCHC9, ZCWPW1, ZFHX3, ZFP91, ZIC3, ZKSCAN4, ZMYM3, ZNF142, ZNF212, ZNF407, ZNF449, ZNF474, ZNF536, ZNF565, ZNF707, ZNF75D, ZNRF1, ZPBP, ZSWIM9, ZXDB
